Paper: PMC10826458
Gene lists read by software from the paper's tables and supplementary files (Rummagene). Names were converted to human gene symbols, whatever the organism studied; row order is not kept.

Column: zrae004_supplementary_data.docx-1-Protein
Genes (28): BTN3A2, CD70, CDSN, CLEC7A, CPE, CXCL12, DCTN1, EDAR, EGLN1, EIF4G1, FGFBP1, FOLR3, IFNLR1, ITGA6, KLK11, KRT19, LAG3, LAMP3, LIFR, LY75, MILR1, PA2G4, PIK3AP1, PODXL, PRDX1, RIGI, RSPO3, TNFRSF4
